Paper: PMC6905333
Source: Rummagene, which extracts columns of genes from supplementary tables. Genes are given as human symbols even where the study used another organism, and not in the table's order.

Column: NRR-15-189.nxml--Neuropeptide
Caption: **Table 3**  Application and functions of neurotropic factors in vivoNeuron survivalNGFBDNFGDNFBDNF+ GDNFNT-3
Genes (5): GAL, NPY, SST, TFF2, VIP
